Paper: PMC10700341
Source: Rummagene, which extracts columns of genes from supplementary tables. Genes are given as human symbols even where the study used another organism, and not in the table's order.

Column: 42003_2023_5619_MOESM4_ESM.xlsx-Data5-Supplementary_Data_5_Results_of_muanual_annotation_of_protein-coding_genes_on_chromosome_16_of_Silkie_and_chromosome_30_of_Mallard
Caption: We compared the Silkie genome (CAU_Silkie) with the genomes of previously available breeds8,**2**  Supplementary Data 2-10
Genes (89): ABCF1 ABHD16A ACSBG1 ARHGAP32 ARHGAP33 ATAT1 BAG6 BRD2 C4A C6orf136 CCHCR1 CCR1 CENPA CLEC2B CLEC2D COL11A1 COL1A1 CRAT CUTA CYP21A2 DAXX DDR1 DDX39B DHX16 EHMT1 FKBPL FLOT1 GABBR1 GNAS GNL1 GPANK1 GTF2H4 HLA-DMA HSD17B8 IER3 IL4I1 KIFC1 KMT2D LSM2 LTB4R MDC1 MGAT1 MRPS18B OR14A16 OR14C36 OR6M1 PHF1 POLR2A POLR2I PPP1R10 PPT2 PRG4 RACK1 RBP1 RGL2 RNF2 RPS18 RPS5 SELENOV SH3BP5L SLC39A7 SYNGAP1 TAP1 TAP2 TAPBP TNF TNXB TRIM10 TRIM27 TRIM39 TRIM41 TRIM7 TUBB VARS1 VARS2 VPS52 WDR46 ZBTB12 ZBTB9 ZNF135 ZNF226 ZNF239 ZNF345 ZNF497 ZNF664 ZNF665 ZNF692 ZNF75A ZNF764

Column: 42003_2023_5619_MOESM4_ESM.xlsx-Data5-Unnamed_4
Caption: We compared the Silkie genome (CAU_Silkie) with the genomes of previously available breeds8,**2**  Supplementary Data 2-10
Genes (35): BRD2 BTN1A1 BTN3A2 C4A CCR1 CD209 CENPA CLEC2B CLEC2D COL11A2 CYP21A2 HLA-DMA IL4I1 LTB4R MGAT1 MOG RACK1 TAP1 TAP2 TNXB TRIM10 TRIM15 TRIM27 TRIM39 TRIM41 TRIM58 TRIM7 ZNF146 ZNF208 ZNF239 ZNF497 ZNF66 ZNF692 ZNF850 ZNF883

Column: 42003_2023_5619_MOESM4_ESM.xlsx-Data6-Supplementary_Data_6_Results_of_Differential_Gene_Expression_in_Chickens_Before_and_After_Infection_with_Marek_s_Disease
Caption: We compared the Silkie genome (CAU_Silkie) with the genomes of previously available breeds8,**2**  Supplementary Data 2-10
Genes (851): ABCA1 ABCA2 ABCA3 ABCC3 ABCC9 ABCD2 ABHD12 ACAA2 ACBD4 ACKR2 ACO1 ACSBG2 ACSS2 ACTR2 ADAM20 ADAMTS12 ADAMTS13 ADAMTS3 ADGRL2 ADM ADPRH ADSS2 AGFG1 AGPAT3 AHDC1 AK2 AKAP6 AKAP9 AKIRIN2 AKR1A1 ALAS1 ALCAM ALDH2 ALDH3B1 ALOX5 ALOX5AP ALPK1 AMIGO2 AMOTL1 AMT ANGPT1 ANGPTL4 ANK2 ANKFN1 ANKRD10 ANKRD50 ANKS1A ANO1 ANXA1 ANXA6 AOC3 AP3B1 AP3S2 AP4M1 APC2 APLNR APOA1 APRT AQP3 ARAP2 ARGLU1 ARHGAP18 ARHGAP21 ARHGEF12 ARHGEF28 ARHGEF9 ARID5A ARPC1B ARRDC1 ARSB ARSH ARSI ASCL4 ASL ASMTL ASNS ASS1 ATL1 ATP10A ATP1B4 ATP6V0C ATP6V0D2 ATP6V1A ATP6V1E1 ATP7A ATP8A1 ATP8B4 ATRIP AZIN1 B4GALNT4 B4GALT1 BACH1 BAG3 BAK1 BATF3 BCAP29 BCHE BCL11A BCL2A1 BCL2L10 BCL2L14 BCL9 BCO1 BIRC3 BLVRA BRIX1 BST1 BTN1A1 C10orf71 C1QB C1QC C1QL2 C1S C5 CACHD1 CACNA1E CACNA2D2 CADPS2 CALCOCO2 CAMK2D CAND1 CAPZA2 CARMIL2 CASQ2 CAT CBL CCDC13 CCDC146 CCDC93 CCL26 CCND3 CCR5 CCR8 CD164 CD248 CD300LG CD36 CD4 CD44 CD7 CD86 CDH11 CDH2 CDH23 CDK12 CDR2 CEBPA CEBPB CERT1 CHAF1B CHD7 CHPF2 CHST13 CIDEA CITED4 CKB CLCN5 CLCN7 CLDN5 CLEC3B CLIC2 CLTC CMPK2 CMTM6 CMTR1 CMYA5 CNNM1 CNP COL12A1 COL18A1 COL19A1 COL22A1 COL24A1 COL3A1 COL4A1 COL4A2 COLEC10 COLEC12 COMMD8 COPB2 CORO7 CPLANE1 CRACD CREB3L4 CREBZF CRELD1 CREM CRIM1 CRIP2 CRY1 CRY2 CRYZ CSGALNACT1 CTNNAL1 CTSB CTSC CTSD CTSV CTTN CWC27 CX3CL1 CYB561A3 CYB561D2 CYP3A4 CYP8B1 DACT1 DALRD3 DAZAP1 DBN1 DCAF11 DCSTAMP DDX27 DDX60 DEGS1 DENND2A DENND2B DLC1 DMXL2 DNAJB4 DNASE1L3 DOK3 DOT1L DRAM1 DTX3L DUSP15 DUSP16 DUSP6 DYRK2 EEF1D EFNB2 EGFLAM EGFR EHD4 EIF2AK1 EIF2AK2 EIF3L ELL ELMO3 ENPP2 ENPP3 ENPP6 EOGT EPB41L3 EPB42 EPG5 EPRS1 EPS8 ERAP1 ERBIN ERMP1 ESAM ETV6 EXD3 EXOC3 EXOC3L1 EXOSC6 EYA3 EZH2 FABP5 FAM167A FAM171A2 FAT4 FBH1 FCHO2 FCSK FGD4 FGD5 FGF12 FGFR1 FGFR2 FKBP15 FLT3 FMR1 FNBP4 FOCAD FOSL2 FOXG1 FSTL4 FTH1 FURIN FYB1 GAB2 GABBR1 GADD45B GADD45G GAK GAPDH GBE1 GBP7 GDA GDF15 GFRA2 GIGYF2 GIMAP6 GINM1 GK2 GKAP1 GLIPR1 GLRX GLTP GNB1 GNG10 GNLY GPD2 GPR137B GRB10 GRIN3A GRM4 GSPT2 GTF2IRD1 GUSB GZMA HAT1 HAUS6 HDIP1 HEBP1 HELZ2 HERC2 HERPUD1 HES4 HEXA HIP1R HIPK2 HIVEP3 HMCN1 HPGD HPSE2 HSD17B8 HTR7 HTRA1 HVCN1 IFI35 IFIT5 IFNG IFNGR2 IFT80 IGF2 IGF2BP2 IGF2BP3 IGFBP7 IGLL1 IGSF1 IKBKE IL10 IL10RA IL17RA IL17REL IL18 IL20RA IL21R IL22RA2 IL4I1 IL6ST INPPL1 INSR IPO4 IQGAP2 IRAK2 IRF1 IRF2 IRF7 IRF9 ISYNA1 ITGA3 ITPKA JCHAIN JUP KANK3 KCNA3 KHDRBS3 KIAA0513 KIAA1143 KIAA1210 KIAA1217 KIF5C KIF6 KIFC2 KLF9 KLHDC7A KLHL10 KLHL6 KPNA7 KRT10 LACC1 LAMA5 LAMP1 LAT2 LCP2 LDHA LGMN LIPG LIPI LITAF LMNB1 LNPEP LNPK LRATD2 LRP1 LRP3 LRRC47 LRRC66 LRRC75B LRRC8A LY75 MACROD2 MAFF MANBA MAP2K3 MAP3K14 MAPK4 MARCKS MARCKSL1 MAX MCF2L MCL1 MCOLN2 ME1 MEAK7 MERTK METTL27 MEX3B MFSD11 MGAT5B MGLL MICAL1 MICAL3 MICALL1 MITD1 MMP2 MOV10 MPEG1 MPL MPP1 MRC1 MRPS30 MSC MSL1 MSN MTHFD2 MTMR14 MTR MTREX MXD1 MXI1 MYD88 MYH10 MYH11 MYO1F MYO9A MYO9B N4BP1 NAALAD2 NACC2 NARS2 NBN NCF2 NCF4 NCKAP1L NCOA4 NDC80 NDUFAF5 NEB NEDD4L NELL2 NET1 NEURL1 NFE2L2 NFIL3 NFKBIA NICOL1 NIF3L1 NINJ1 NKIRAS2 NME2 NMRK2 NOC2L NOD1 NOL6 NOS2 NOX1 NPNT NR4A3 NRP1 NRP2 NT5C3B NTN3 NTN4 NUB1 NUGGC NUP107 NUP50 OGFR OGT OLFML1 OLFML2A ORC1 OSBPL11 OSTM1 P2RX1 P2RX5 P2RY6 PALD1 PALLD PARP12 PARP14 PARP9 PAX5 PCBP4 PDCD10 PDE1C PDE4B PDE5A PDLIM7 PDXK PDZRN4 PEAK1 PEDS1 PEPD PFKP PGAM1 PGAP1 PGD PHACTR3 PHEX PIK3C2B PIK3CB PIK3CD PIM3 PINLYP PITPNA PITPNM2 PKLR PLA2G4A PLA2G6 PLA2R1 PLCXD1 PLEKHA5 PLEKHA7 PLIN2 PLOD1 PLS1 PLSCR1 PLTP PML PNPLA3 POC5 POLDIP3 PPP1R21 PPP2R2B PPWD1 PRDM1 PRIMPOL PRKCD PRKG1 PROCR PROKR1 PROS1 PRR5 PRSS23 PSAP PSMA3 PSMA5 PSMA6 PSMD1 PSMD11 PSTPIP1 PSTPIP2 PTAFR PTGFRN PTGR1 PTPN2 PTPN5 PTPRB PTPRC PTPRD PTPRK PTPRM PTPRS PTPRZ1 PUM3 PURA PWWP2B PXDN PXK QRFPR RAB32 RABEP1 RACK1 RAI14 RALGAPA1 RALGPS1 RAMP2 RANGAP1 RASA1 RASAL1 RASGEF1A RASGEF1C RBM10 RBM20 RCOR1 RERE REST REXO2 RFC1 RFX2 RGL2 RGS10 RICTOR RIN2 RIN3 RIOK2 RIPK1 RIPK2 RIPK3 RNF19A RNF19B RNF207 RNF213 RNF216 RNFT1 RP1 RPL13 RPL18A RPL19 RPL3 RPL34 RPL35A RPL4 RPL5 RPL6 RPL7 RPL9 RPLP1 RPS11 RPS15A RPS2 RPS3A RPS5 RPS6KA3 RPSA2 RREB1 RRM2 RRN3 SAFB2 SAMSN1 SASH1 SAT1 SBNO2 SCAMP1 SCAMP2 SCARF1 SCD SCN1A SCN5A SCNN1D SCUBE1 SDC4 SDCBP2 SELENOM SEMA3G SEMA5A SEMA5B SEMA7A SEPTIN14 SEPTIN8 SERINC4 SERPINB1 SERPINF2 SERPING1 SETDB2 SH3PXD2A SH3TC1 SLA SLC11A1 SLC12A9 SLC16A10 SLC1A4 SLC23A1 SLC25A12 SLC26A3 SLC2A12 SLC2A14 SLC30A9 SLC31A2 SLC35F6 SLC39A6 SLC40A1 SLC41A1 SLC66A1 SLC6A14 SLCO4C1 SMC2 SMC5 SMC6 SMCHD1 SMCR8 SMOX SMPDL3A SNAP91 SNED1 SNRNP200 SNTB1 SNX10 SNX18 SNX25 SOCS1 SOD3 SOWAHC SPHK1 SPHKAP SPTBN1 SPTLC1 SRC SRGAP2 SRP19 SRSF5 ST14 STAB2 STARD8 STAT2 STBD1 STEAP3 STIL STIM1 STING1 STK17A STK40 STOML1 STX12 STX7 SUCNR1 SULF2 SUPT6H SUSD1 SUZ12 SYBU SYTL1 TACC3 TAP1 TAP2 TAPBP TARS1 TBC1D5 TBX3 TBXAS1 TCIRG1 TDRD9 TENM2 TERB2 TES THBS2 THEMIS2 THY1 TIFA TLL1 TLN1 TM4SF19 TMBIM4 TMC6 TMEM108 TMEM140 TMEM168 TMEM200A TMEM64 TMTC1 TNFAIP8 TNFRSF11A TNFRSF13B TNFRSF18 TNFRSF1A TNFRSF21 TNFRSF9 TNFSF10 TNFSF13B TNFSF8 TOB1 TOLLIP TOM1 TOP1 TOR1AIP1 TOR4A TOX2 TP53INP1 TPI1 TRAF2 TRAF3IP3 TRAFD1 TRAPPC13 TRERF1 TRIM25 TRIM41 TRIM66 TSC22D4 TSHZ3 TSPAN14 TSPO TSPO2 TTC1 TTC31 TTLL9 TTYH1 TUBB2B TUBB6 TUT4 TWF2 TXLNA TXN UBA2 UBA7 UBAP1 UBASH3A UBE3C UBQLN1 UBXN2A ULK2 UNC79 USHBP1 USO1 USP16 USP35 UST UVRAG VARS1 VCAN VCPIP1 VDAC1 VLDLR VMP1 VPS4B VPS54 VSTM4 VWA5B1 WDR36 WDR7 WNK2 WNK4 XCL1 XDH YARS1 YBX1 ZAP70 ZBTB32 ZC3HAV1 ZDHHC20 ZDHHC4 ZNF362 ZNF488 ZNF608 ZNF692 ZNF821 ZP1

Column: 42003_2023_5619_MOESM4_ESM.xlsx-Data7-Supplementary_Data_7_Results_of_Differential_Gene_Expression_in_Chickens_Before_and_After_Infection_with_E_coli_Disease
Caption: We compared the Silkie genome (CAU_Silkie) with the genomes of previously available breeds8,**2**  Supplementary Data 2-10
Genes (1110): A4GALT AARS2 ABCA3 ABCB6 ABCC3 ABCC5 ABHD6 ABR ACACA ACO1 ACSBG1 ACSBG2 ACSL3 ACSL6 ACSS2 ACTN1 ACVRL1 ADAM11 ADAMTS3 ADAMTSL1 ADAMTSL2 ADD3 ADGRA3 ADGRL2 AFDN AFF2 AFF4 AFG3L2 AGFG1 AGL AGTPBP1 AK2 AK3 AK8 AKAP6 AKNAD1 AKR1A1 ALDH6A1 ALDH7A1 ALMS1 ALOX5 ALPK2 AMER1 AMOTL1 AMPD3 ANGEL1 ANKRD12 ANKRD26 ANKRD27 ANKRD28 ANKRD50 ANO3 ANP32A ANXA1 AP5M1 ARAP2 AREL1 ARF1 ARFGAP3 ARHGAP33 ARHGEF12 ARHGEF28 ARHGEF6 ARHGEF7 ARID5A ARL6IP4 ARMC6 ARMH3 ARSB ASB5 ASB9 ASCC2 ASPM ATE1 ATG13 ATG2A ATP10A ATP10D ATP11B ATP11C ATP13A2 ATP13A3 ATP2A3 ATP6V0A1 ATP8A1 ATP8B4 ATP9A ATR ATRN ATXN2 ATXN7L1 AXIN1 B3GALNT1 B3GNT9 B4GALNT4 B4GALT4 B4GALT5 BACH1 BAIAP2 BAK1 BATF3 BBS4 BCAR3 BCAT1 BCL2L14 BCL9L BICRAL BIN1 BLVRA BMP2K BRCA2 BRD1 BRD10 BRWD1 BTAF1 C10orf71 C12orf75 C1QB C1QBP C1QC C1orf167 C1orf50 C2CD3 C5 CA9 CAB39L CACNA1G CACTIN CAMK2D CAMK2G CAMKK2 CANT1 CAPG CAPN14 CARD19 CASD1 CASKIN2 CASS4 CBR3 CCDC117 CCDC14 CCDC146 CCDC18 CCDC57 CCDC82 CCDC88A CCDC88B CCL26 CCR5 CD109 CD14 CD164 CD164L2 CD180 CD300LG CD36 CD38 CD44 CD7 CDC37L1 CDC42BPA CDC42EP3 CDC45 CDCA2 CDH13 CDH23 CDK1 CDK11B CDK13 CDK19 CDKAL1 CDKN2AIP CDV3 CDYL2 CEBPD CEMIP2 CENATAC CENPF CENPQ CEP290 CEP295 CEP44 CEP57 CEP63 CEP85L CEPT1 CHCHD6 CHD4 CHPT1 CHST11 CHST12 CHST13 CHSY1 CIT CKAP5 CLCN7 CLIP2 CLK1 CLMN CLU CMTM6 CMTR2 CNOT6L CNTLN COL23A1 COL4A5 COPS8 COQ6 CPEB2 CRBN CREB3L4 CREBRF CRYBG3 CSF1R CSF3R CSGALNACT2 CSMD2 CTC1 CTSG CTSZ CUEDC1 CUL9 CYLD CYP1A2 CYP8B1 CYSLTR2 CYTH4 DAB2 DALRD3 DAPK1 DBNL DCAF1 DCAF6 DCP1A DDB2 DDI2 DDX5 DDX60 DEAF1 DENND11 DENND4C DGKD DHCR7 DIAPH2 DIRAS2 DIS3L2 DLG3 DMXL2 DNAAF2 DNAH12 DNAH3 DNAJB2 DNAJB4 DNASE2B DNMT3A DOCK10 DOCK11 DOCK7 DOCK8 DOCK9 DOT1L DPH7 DRC4 DROSHA DSCAML1 DTX4 DUSP15 DUSP16 DUSP22 DUSP3 DVL2 DYNC1H1 DYRK3 E2F8 E4F1 EEPD1 EFR3B EHMT1 EIF2AK4 EIF4E3 EIF4ENIF1 ELF2 ELL2 EMILIN2 EML1 EML4 EMSY ENAH ENDOG ENTPD4 EPB41 EPB41L3 EPC2 EPG5 EPN3 EPS15 ERBIN ERGIC1 ERN1 ESAM ESCO2 ESRP2 ETFBKMT EXD3 EXOC6 FAM117A FAM135B FAM13A FAM193A FAM204A FAM20C FARP1 FARP2 FBF1 FBH1 FBN1 FBXL17 FBXO3 FBXO39 FCHSD2 FERMT2 FGD5 FGF16 FLI1 FLNB FLOT2 FMNL1 FMO4 FN1 FNBP1 FNDC3B FOXJ3 FOXN1 FOXO4 FOXP4 FRA10AC1 FRMD4A FRY FRYL FTSJ3 FUT7 FUT8 FXR1 FYB1 FYCO1 FYTTD1 G6PC3 GAB2 GAPVD1 GARNL3 GAS7 GASK1A GASK1B GCAT GCNT1 GEMIN8 GKAP1 GLS2 GLT1D1 GLYCTK GMCL1 GOLIM4 GPATCH2L GPC4 GPD2 GPHN GPNMB GPR137C GPR141 GPR62 GPR65 GPRIN3 GPSM1 GPSM2 GPT2 GRAMD1B GRAMD2B GRAMD4 GRHPR HBP1 HCLS1 HCN2 HEATR5A HEG1 HEMGN HEPHL1 HERC4 HEXB HEXD HIVEP3 HK1 HM13 HMBS HMCN1 HMG20A HMMR HMOX2 HNRNPAB HOOK3 HP1BP3 HS6ST3 HSCB HTRA1 HTT HYOU1 IBTK IER5L IFFO1 IFI30 IFT54 IFT80 IGBP1 IGDCC4 IGF2BP2 IGLL1 IGSF1 IGSF3 IL17RA IL18 IL1B IL1RAP IL20RA IL22RA2 IL4I1 IL6ST INF2 ING1 INPP4A INPP5D INPPL1 INTU IP6K1 IP6K2 IPCEF1 IQCB1 IQGAP2 IQSEC1 IRAK2 IRF2 IRF5 ISCU ITCH ITGA2 ITGAD ITGB2 ITPR1 ITPR2 ITPRID2 ITPRIP IVNS1ABP JADE1 JAKMIP2 JMY JPH1 JUND KANK1 KANSL3 KAT5 KAT6B KAT8 KCNN2 KCTD12 KCTD20 KDM1B KDM3A KDM3B KDM4A KDM5A KDM6A KDM7A KEL KIAA1217 KIAA1671 KIAA1755 KIF18A KIF24 KIF4B KIFC1 KLKB1 KMT2C KMT2E KMT5B KRT80 KTN1 L3MBTL4 LACC1 LARGE2 LARP1 LARP1B LARP6 LATS2 LBR LCN15 LDHA LGMN LGR6 LIG4 LIMA1 LMBR1L LNPEP LONRF3 LRIG2 LRP2BP LRP3 LRRC59 LRRC8A LRRC8C LRRC8D LRRK2 LTBP1 LVRN MADD MALT1 MAN2A2 MANF MAP3K1 MAP3K13 MAP3K14 MAP3K5 MAP4K4 MAPDA MAPT MASP2 MAST2 MAST3 MATCAP1 MBD5 MBP MCC MCCC2 MCM3AP MCOLN2 MCOLN3 MCTP2 MED13L MED18 MED4 MED7 MEI1 MEMO1 MFNG MGAT2 MGAT3 MGAT4C MGAT5 MGRN1 MICALL2 MIDN MITF MLLT10 MLLT3 MLXIP MMS19 MOGS MPDZ MPP7 MPST MRPL42 MRPL47 MSC MSH6 MSI2 MTMR12 MTMR2 MTMR3 MTSS1 MUC1 MYH10 MYH11 MYH9 MYLK3 MYO1C MYO9A MYOF MZB1 N4BP2L1 NALCN NAV3 NAXD NBEAL1 NBR1 NCAPD2 NCAPH NCOA4 NCOA7 NCOR2 NDUFAF6 NDUFB4 NEDD9 NEK6 NFE2L2 NFKB1 NFKBIZ NID2 NIF3L1 NIPA2 NIPSNAP3A NMNAT3 NOD1 NOTCH1 NR3C1 NRIP1 NRP1 NSD3 NT5C3A NT5C3B NT5E NTNG2 NUAK1 NUCB2 NUFIP2 NUGGC NUMB NUP42 OARD1 OCRL OGFRL1 OR52B2 OSBPL11 OSBPL3 OSBPL8 OSGIN1 OSMR OTOG OXSM PACS2 PAK2 PALM PAM PAN3 PANK4 PAPSS2 PAQR3 PAQR8 PARD3 PARD6G PARP3 PARP8 PASK PATJ PCDH1 PCF11 PCM1 PCNT PCNX4 PCSK5 PCSK6 PDE4B PDE4D PDE5A PDE6D PDE7A PDE7B PDE8A PDHA2 PDIA4 PDIA6 PDRG1 PDXDC1 PEX1 PFKFB4 PGAP4 PGGHG PGM3 PGPEP1 PHF3 PHKA2 PHLDA1 PHLPP1 PHYHD1 PIAS4 PIGG PIGQ PIK3C3 PIK3CD PIKFYVE PINLYP PIP4K2B PISD PITPNC1 PITPNM2 PITRM1 PKD1 PKLR PKN2 PKNOX1 PLAT PLB1 PLCB2 PLCG2 PLCL2 PLCXD1 PLD1 PLEKHA7 PLEKHH3 PLIN2 PLK4 PLOD2 PLPBP PLVAP PLXNC1 PM20D1 PML PNLDC1 PNPLA3 POLE2 POLR3E PON1 PPFIA1 PPIP5K2 PPP1R3B PPP2R5C PPP4R1 PPP6R3 PRAM1 PRDM1 PRDM10 PRKCD PROX1 PRPSAP1 PRR5 PSAP PSD3 PSEN1 PSMC3IP PSME4 PSTPIP1 PTAFR PTBP1 PTCD2 PTER PTGR1 PTGR3 PTK7 PTPRA PTPRB PTPRC PTPRS PURA PXK PXYLP1 RAB3C RACGAP1 RAD23B RALGAPB RALGPS1 RAPGEF2 RASGEF1A RASGEF1C RASSF3 RB1CC1 RBBP8NL RBIS RBL1 RBM20 RBM47 RBMS1 RBSN RC3H1 RCBTB1 RCN1 RCSD1 REEP5 RELCH RERE REST REV3L RFX7 RFXAP RGS10 RHBDD1 RICTOR RIN2 RIN3 RIPK3 RIPOR2 RIPOR3 RMND1 RNF10 RNF130 RNF144B RNF157 RNF19A RNF214 RNFT1 RNH1 RNPEP RNPEPL1 RPN1 RPN2 RREB1 RSBN1L RSF1 RSRC2 S1PR1 S1PR4 SACK1H SACS SAMD7 SAP30 SART3 SASH1 SAXO6 SCAF8 SCML2 SCN1A SCNN1D SDC1 SDE2 SEC14L1 SEC22C SEC24C SEC24D SEC31A SEMA4D SEPTIN12 SEPTIN14 SEPTIN8 SERPING1 SESN2 SESTD1 SFI1 SFSWAP SFXN3 SGK1 SH3BP2 SH3BP4 SH3KBP1 SHB SHCBP1 SHLD2 SHPRH SHROOM4 SHTN1 SIK2 SIK3 SIMC1 SIRT1 SIRT3 SKI SLC12A7 SLC12A9 SLC16A3 SLC19A1 SLC25A21 SLC25A24 SLC27A4 SLC29A1 SLC2A5 SLC30A9 SLC31A2 SLC35F6 SLC37A1 SLC38A10 SLC38A7 SLC38A9 SLC39A10 SLC39A6 SLC43A3 SLC44A1 SLC45A1 SLC46A3 SLC47A1 SLC49A4 SLC4A10 SLC5A6 SLC66A2 SLC68A1 SLC7A2 SLC7A7 SLC9A5 SLCO2B1 SLCO4C1 SLMAP SLU7 SMCR8 SMG6 SMOC1 SMPDL3B SMTNL2 SNAP91 SNRNP25 SNRNP27 SNX10 SNX16 SNX29 SNX30 SNX7 SNX9 SOD3 SORBS1 SORL1 SOWAHC SOX5 SOX6 SP3 SPCS2 SPECC1 SPG11 SPMIP4 SPRED2 SQOR SREBF1 SRGAP1 SRGAP2 SRSF4 SSRP1 ST14 ST3GAL3 ST3GAL6 ST6GAL2 ST6GALNAC4 ST8SIA5 STAB1 STAG2 STAG3 STAM STARD8 STBD1 STC2 STEAP3 STEEP1 STIL STK35 STT3B STXBP1 STXBP3 STYX SUCNR1 SUGP2 SULF2 SUPT6H SVIL SWT1 SYNC SYNGAP1 SYTL3 TACC3 TAF4B TAF5L TAOK3 TBC1D2B TBC1D4 TBC1D5 TBC1D7 TBC1D8B TBC1D9 TBXAS1 TCF12 TCF25 TCF3 TCOF1 TECPR1 TEKT1 TET2 TGFB1I1 THADA THEMIS2 THNSL1 THOC2 THSD1 THSD4 TIAM1 TIAM2 TIFA TJP1 TJP2 TLCD3A TLE1 TM7SF3 TMBIM1 TMC3 TMC6 TMC7 TMEM106C TMEM131 TMEM132D TMEM140 TMEM156 TMEM168 TMEM201 TMEM245 TMEM248 TMEM255A TMEM38B TMEM39A TMTC1 TMTC2 TMTC4 TNFAIP2 TNFAIP8 TNRC6B TOM1 TOPORS TOR4A TP53BP1 TP53INP1 TP63 TPST1 TPX2 TRAF3 TRAF3IP3 TRAF6 TRAM2 TRAPPC12 TRAPPC13 TRERF1 TRHDE TRIM24 TRIM41 TRIO TRIOBP TRIP12 TRIT1 TRMT10C TRPM3 TRPM7 TSC1 TSC2 TSC22D1 TSC22D2 TSPAN3 TSPEAR TSPO2 TSPOAP1 TSTD2 TTC19 TTC34 TTC39B TTC39C TTC7A TTLL2 TTLL9 TTPAL TTYH3 TULP4 TUT7 UBAP1 UBE2M UBR1 UBR4 UHMK1 ULK1 ULK2 UNC79 UNK URI1 UROS USP19 USP20 USP33 USP44 USP47 USP54 USP9Y VASH1 VCAN VDR VMP1 VPS13B VPS25 VRK1 VRTN VWA8 WAPL WASF3 WASHC4 WBP11 WBP1L WDCP WDFY3 WDR25 WDR54 WDR7 WNK4 XRCC2 ZBTB34 ZBTB40 ZBTB41 ZBTB5 ZC2HC1C ZCCHC7 ZDHHC13 ZDHHC15 ZDHHC20 ZDHHC4 ZER1 ZFAT ZFR2 ZFX ZFYVE9 ZHX2 ZMYM3 ZNF302 ZNF341 ZNF366 ZNF367 ZNF407 ZNF423 ZNF516 ZNF592 ZNF606 ZNF608 ZNF618 ZNF652 ZNF692 ZNF827 ZNF853 ZSWIM8 ZXDC

Column: 42003_2023_5619_MOESM4_ESM.xlsx-Data8-Unnamed_2
Caption: We compared the Silkie genome (CAU_Silkie) with the genomes of previously available breeds8,**2**  Supplementary Data 2-10
Genes (134): ABCF1 ACKR5 ADCK5 ALDOA ALKBH7 ANKRD39 ARF3 ASPDH ATAT1 ATP6AP1 B4GALNT1 BAG6 BAX BBS1 BCAP31 BSCL2 C6orf136 CACNG7 CARM1 CCDC106 CCDC22 CCDC97 CD2BP2 CLPP CSAD CYB5D1 DAZAP2 DCTN2 DDIT3 DNM2 DRC2 DTX3 EMC4 ERBB3 ESYT1 EXOSC5 FARSA FKBPL FLOT1 FUZ GABBR1 GPAA1 GTF2F1 ILF3 KANSL2 KEAP1 KHSRP KLHL33 KRI1 LENG9 LETMD1 LIN37 LSM12 MAP2K7 MAP4K1 MARK2 MBOAT7 MED25 METTL1 MPZ MRPS18B NOP9 NOSIP NPHS1 OPLAH OS9 OSBPL7 OSGEP PABPN1 PACS1 PIH1D1 POLD1 PORCN POU6F1 PPP1R10 PPP1R12C PPP1R37 PPP1R3E PPP5C PRIM1 PRKCSH PRPF31 PSMB5 PSMD8 QPRT RASAL3 RASIP1 RBCK1 RBM23 RCE1 RDH5 RENBP RFX1 RLN3 RNASEH2A RNF31 RPL13A RPL18 RUVBL2 SGCA SLC35A2 SMG9 SNRNP70 SPRYD3 STAC3 STAT6 STX1B SYMPK SYP TARBP2 TBKBP1 TECR TFPT TGFB1 THOC6 TMEM147 TMEM150A TRMT1 TSFM TSPAN31 TTC5 U2AF2 UBA1 USP39 UXT VARS1 WDR45 WNT1 WRAP53 XAB2 YJU2B ZBTB12 ZBTB39 ZNF865

Column: 42003_2023_5619_MOESM4_ESM.xlsx-Data9-Supplementary_Data_9_Missing_genes_with_traces_of_presence_in_bird_genomes
Caption: We compared the Silkie genome (CAU_Silkie) with the genomes of previously available breeds8,**2**  Supplementary Data 2-10
Genes (506): ABCD1 ABCF1 ACKR5 ADCK5 ADCY4 ADCY6 ADGRL1 AIF1 ALAS2 ALDOA ALKBH7 ANKRD23 ANKRD39 AP2A1 APEX2 APLP1 ARAF ARF3 ARHGAP9 ARHGEF25 ARL2 ASPDH ATF6B ATG101 ATG4D ATL3 ATP2B3 ATP5F1B ATP6AP1 AVIL AVPR2 AXL B4GALNT1 B9D2 BAG6 BAX BBS1 BCAP31 BCAT2 BCL7C BEST2 BGN BICDL2 BRSK1 BSCL2 C2CD4D C2orf68 CA11 CACNA1A CACNB3 CACNG6 CACNG7 CACNG8 CALM3 CALR CAMSAP3 CARM1 CCAR2 CCDC106 CCDC120 CCDC22 CCDC68 CCDC88B CCDC97 CCNP CCNQ CCNT1 CCT8L2 CD22 CD2BP2 CD37 CDC42EP5 CDH24 CDK16 CDK4 CDKN2D CEBPE CFAP126 CFP CHD8 CHMP4A CLEC11A CLEC17A CLPP CNIH2 CNNM3 COL5A3 CORO1A CPT1C CRB3 CSAD CTDSP2 CYB5D1 CYP27B1 CYP2F1 CYTH2 DAZAP2 DBP DCC DCTN2 DDIT3 DEDD2 DENND1C DMPK DMWD DNAAF3 DNAH2 DNAJB1 DNAJC4 DNM2 DOC2A DOCK6 DRC2 DTX3 DUSP9 EEF1AKMT3 EFNB3 EFS EGLN2 EHMT2 ELAVL3 ELK1 EMC4 EMP3 EPN1 EPOR EPS8L1 ERBB3 ESRRA ESYT1 ETFB EXOSC5 FAM120C FAM3A FAM50A FARSA FBRS FBXL19 FBXW9 FERMT3 FFAR1 FFAR3 FGD1 FGF21 FKBP11 FKBP2 FKBPL FLOT1 FLRT1 FMNL3 FOXA3 FOXH1 FOXP3 FUZ GABBR1 GAPDHS GARIN5A GDI1 GLS2 GMPR2 GNG3 GNG8 GPAA1 GPKOW GPR173 GPR84 GPT GRAMD1A GRIK5 GRM6 GSK3A GTF2F1 GUCY2D HAS1 HAUS4 HCFC1 HDAC6 HIF3A HIGD1C HIPK4 HOMEZ HOOK2 HOXC6 HSD17B14 HSPA12B HSPB6 IGLON5 IL27RA ILF3 IPO4 IRAK1 IRF2BP1 IRF3 IRF9 ITPKC JOSD2 JPH4 JUNB KANK2 KANSL2 KASH5 KCNA7 KCNAB3 KCND1 KCNJ14 KCNK4 KCNK6 KCNN4 KDELR1 KDM6B KEAP1 KHSRP KIF5A KIFC2 KIRREL2 KLC2 KLHL33 KMT2B KMT5C KREMEN2 KRI1 L1CAM LENG8 LENG9 LETMD1 LIN37 LIN7B LMTK3 LRP10 LRRC4B LRRC8E LTBP4 MACROD1 MAMSTR MAP2K7 MAP3K10 MAP4K1 MAPK3 MARK2 MBD6 MBOAT7 MED25 METTL1 MIA MIP MMP14 MMP25 MPZ MRPL52 MYH14 MYL6 MYL6B MYPOP NEDD8 NFATC4 NFE2 NKPD1 NOP9 NOSIP NPHS1 NR1H2 NR4A1 NRXN2 NTF4 NTN5 NUCB1 NUMBL ODAD1 OLFM2 OPLAH ORAI3 OS9 OSBPL7 OSGEP PABPN1 PACS1 PAFAH1B3 PAQR4 PARP2 PCP2 PDLIM2 PDZD4 PELI3 PHF8 PHKG2 PIH1D1 PIM2 PIN1 PIP4K2C PKMYT1 PLCB3 PLEKHA4 PLPPR2 PLXNA3 PLXNB3 PNCK PODNL1 POLD1 POLI PORCN POU2F2 POU5F1 POU6F1 PPFIA3 PPOX PPP1R12C PPP1R14A PPP1R16A PPP1R18 PPP1R37 PPP1R3E PPP1R3F PPP5C PPP6R1 PRDX2 PRIM1 PRKACA PRKCG PRKCSH PRPF31 PRPH PRR12 PRR14 PRRC2A PRRG2 PRRT1 PRSS53 PRSS8 PRX PSENEN PSMB11 PSMB5 PSMD8 PSME1 PSME2 PSPN PTGIR PTPN18 PTPRH QPRT RAB1B RAB27B RAB2B RAB3D RAB4B RAB5B RABGGTA RASAL3 RASGRP4 RASIP1 RBCK1 RBM23 RCE1 RCN3 RDH5 RELB REM2 RENBP RFX1 RGL3 RIPK3 RLN3 RNASEH2A RNF181 RNF31 RPGRIP1 RPL13A RPL18 RPS26 RPS6KA4 RRAS RUVBL2 RXRB S1PR5 SAC3D1 SAE1 SALL2 SAMD1 SAPCD1 SCAF1 SCN1B SERPINI2 SETD1A SGCA SHMT2 SIPA1L3 SLC10A3 SLC17A7 SLC22A17 SLC25A23 SLC33A2 SLC35A2 SLC39A4 SLC39A7 SLC44A2 SLC44A4 SLC6A16 SLC6A8 SLC7A7 SLC7A8 SMG9 SNRNP70 SNX15 SOX12 SPHK2 SPIB SPINT2 SPRED3 SPRYD3 SPRYD4 SPTBN4 SRCAP SRPK3 STAC3 STAP2 STARD6 STAT6 STRN4 STX10 STX1B STX4 STXBP2 SYMPK SYN1 SYNGR4 SYP SYT3 SYT5 TARBP2 TBC1D10B TBKBP1 TBX21 TBX6 TCF19 TEAD2 TECR TEP1 TFE3 TFPT TGFB1 TGFBR3L THOC6 TIMM29 TIMP1 TINF2 TIPE2 TLCD3B TM9SF1 TMC4 TMED1 TMEM147 TMEM150A TMEM150B TMEM86B TMEM91 TNNT1 TNPO2 TOX4 TRIB3 TRMT1 TRMT112 TRPM4 TRPT1 TSFM TSLIG3C TSPAN16 TSPAN31 TSPYL2 TSSK4 TTC5 TTC9B TTC9C TTYH1 TUBB4A TULP2 U2AF2 UBA1 UBL4A USP11 USP39 UXT VARS1 VKORC1 VSIG10L VWA7 WDR45 WDR49 WDR87 WNK3 WNT1 WRAP53 XAB2 YIF1B YIPF2 YJU2B YPEL3 ZBTB12 ZBTB39 ZNF385A ZNF574 ZNF646 ZNF653 ZNF668 ZNF784 ZNF865 ZSWIM4

Column: 42003_2023_5619_MOESM4_ESM.xlsx-Data9-Unnamed_1
Caption: We compared the Silkie genome (CAU_Silkie) with the genomes of previously available breeds8,**2**  Supplementary Data 2-10
Genes (486): ABCD1 ABCF1 ACKR5 ADCK5 ADCY4 ADCY6 ADGRL1 AIF1 ALAS2 ALDOA ALKBH7 ANKRD23 ANKRD39 AP2A1 APEX1 APEX2 APLP1 ARAF ARF3 ARHGAP9 ARHGEF25 ARL2 ASF1B ASPDH ATAT1 ATF6B ATG101 ATG4D ATL3 ATP2B3 ATP5F1B ATP6AP1 AVIL AVPR2 AXL B4GALNT1 B9D2 BAG6 BAX BCAP31 BCAT2 BCL7C BEST2 BGN BICDL2 BLVRB BRSK1 BSCL2 C2CD4D C2orf68 C6orf136 CA11 CACNA1A CACNB3 CACNG6 CACNG7 CACNG8 CALM3 CALR CAMSAP3 CARM1 CATSPERB CCAR2 CCDC106 CCDC22 CCDC97 CCNP CCNT1 CCT8L2 CD22 CD37 CDC42EP5 CDH24 CDK16 CDK4 CDKN2D CEBPE CFAP126 CFP CHD8 CHMP4A CLEC11A CLEC17A CLPP CNIH2 CNNM3 COL5A3 CORO1A CPT1C CRB3 CSAD CTDSP2 CYB5D1 CYP27B1 CYP2F1 CYTH2 DAZAP2 DBP DCC DCTN2 DEDD2 DENND1C DMPK DMWD DNAH2 DNAJB1 DNAJC4 DNM2 DOC2A DOCK6 DRC2 DTX3 DUSP9 EEF1AKMT3 EFNB3 EFS EGLN2 EHMT2 ELAVL3 ELK1 EMC4 EMP3 EPN1 EPS8L1 ERBB3 ESRRA ESYT1 ETFB EXOSC5 FAM120C FAM3A FAM50A FARSA FBRS FBXL19 FBXW9 FERMT3 FFAR1 FFAR3 FGD1 FGF21 FITM1 FKBP11 FKBP2 FKBPL FLOT1 FLRT1 FMNL3 FOXA3 FOXH1 FOXP3 GABBR1 GAPDHS GDI1 GEMIN7 GLS2 GMPR2 GNG3 GNG8 GPAA1 GPKOW GPR173 GPR84 GPT GRAMD1A GRIK5 GRM6 GSK3A GTF2F1 GUCY2D HAS1 HCFC1 HDAC6 HIF3A HIGD1C HIPK4 HOMEZ HOOK2 HOXC6 HSPA12B HSPB6 IGLON5 IL27RA ILF3 IRAK1 IRF2BP1 IRF3 IRF9 ITPKC JOSD2 JPH4 JUNB KANK2 KANSL2 KASH5 KCNA7 KCNAB3 KCND1 KCNJ14 KCNK4 KCNK6 KCNN4 KDELR1 KDM6B KEAP1 KHSRP KIF5A KIFC2 KIRREL2 KLC2 KLHL33 KMT2B KMT5C KREMEN2 KRI1 L1CAM LENG8 LENG9 LETMD1 LIN37 LIN7B LMTK3 LRP10 LRRC4B LRRC8E LSM2 LTBP4 MACROD1 MAMSTR MAP2K7 MAP3K10 MAP4K1 MAPK3 MARCHF9 MARK2 MBD6 MBOAT7 MED25 METTL1 MIA MIP MMP14 MMP25 MPZ MRPS18B MYH14 MYL6 MYL6B MYPOP NDUFA3 NDUFB7 NEDD8 NFATC4 NFE2 NKPD1 NOSIP NPHS1 NR1H2 NR4A1 NRXN2 NTF4 NTN5 NUCB1 NUMBL OLFM2 OPLAH ORAI3 OS9 OSBPL7 OSGEP PABPN1 PACS1 PAFAH1B3 PARP2 PDLIM2 PDZD4 PELI3 PHF8 PHKG2 PIM2 PIN1 PIP4K2C PKMYT1 PLCB3 PLEKHA4 PLPPR2 PLXNA3 PLXNB3 PNCK PODNL1 POLD1 POLI PORCN POU2F2 POU5F1 POU6F1 PPFIA3 PPOX PPP1R10 PPP1R12C PPP1R16A PPP1R18 PPP1R37 PPP1R3E PPP1R3F PPP5C PPP6R1 PRDX2 PRIM1 PRKACA PRKCG PRKCSH PRPF31 PRPH PRR12 PRRC2A PRRG2 PRRT1 PRSS53 PRSS8 PRX PSENEN PSMB11 PSMB5 PSMD8 PSPN PTGIR PTPN18 PTPRH QPRT RAB1B RAB27B RAB2B RAB3D RAB4B RAB5B RASAL3 RASGRP4 RASIP1 RBCK1 RBM23 RCE1 RCN3 RDH5 RELB REM2 RENBP RFX1 RGL3 RIPK3 RLN3 RNASEH2A RNF181 RNF31 RPGRIP1 RPL13A RPL18 RPS26 RPS6KA4 RRAS RUVBL2 RXRB S1PR5 SAE1 SALL2 SAMD1 SAPCD1 SCAF1 SCN1B SERPINI2 SETD1A SGCA SHMT2 SIPA1L3 SLC17A7 SLC25A23 SLC33A2 SLC35A2 SLC39A4 SLC39A7 SLC44A2 SLC44A4 SLC6A16 SLC6A8 SLC7A7 SLC7A8 SMG9 SNRNP70 SNX15 SOX12 SPHK2 SPIB SPINT2 SPRED3 SPRYD3 SPRYD4 SPTBN4 SRCAP SRPK3 STAC3 STAP2 STAT6 STRN4 STX10 STX1B STX4 STXBP2 SYMPK SYN1 SYNGR4 SYP SYT3 SYT5 TARBP2 TBC1D10B TBKBP1 TBX21 TBX6 TEAD2 TECR TEP1 TFE3 TFPT TGFB1 THOC6 TIMM29 TIMP1 TINF2 TIPE2 TLCD3B TM9SF1 TMC4 TMED1 TMEM147 TMEM150A TMEM86B TMEM91 TMUB2 TNNT1 TNPO2 TOX4 TRIB3 TRMT1 TRMT112 TRPM4 TRPT1 TSFM TSLIG3C TSPAN16 TSPAN31 TSPYL2 TSSK4 TTC5 TTC9B TTC9C TTYH1 TUBB4A TULP2 U2AF2 UBA1 UBL4A UBL5 USP11 USP39 VARS1 VKORC1 WDR45 WNK3 WNT1 WRAP53 XAB2 YIF1A YIF1B YIPF2 YJU2B YPEL3 ZBTB12 ZBTB39 ZNF385A ZNF574 ZNF646 ZNF653 ZNF668 ZNF784 ZNF865 ZSWIM4
